Paper: PMC4060553
Source: Rummagene, which extracts columns of genes from supplementary tables. Genes are given as human symbols even where the study used another organism, and not in the table's order.

Column: ISRN.VETERINARY.SCIENCE2014-878479.nxml--Isolates
Caption: biochemical analysis, nine different bacterial types were identified, that are representative of three snakes (**Table 2**)  Biochemical characteristics and identification of Black Pakistani Cobra bacterial gut isolatesC1C2C3C4C5C6C7C8C9C10C11C12C13C14C15C16C17C18C19
Genes (11): BBS9, C12orf57, C2, C3, C4A, C5, C6, C7, C9, PLAC8, SUPT20H
